Paper: PMC11565425
Source: Rummagene, which extracts columns of genes from supplementary tables. Genes are given as human symbols even where the study used another organism, and not in the table's order.

Column: mmc1.pdf-0-Page
Genes (13): PSMD1, RPS13, RPS15, RPS16, RPS17, RPS18, RPS19, RPS20, RPS21, RPS23, RPS24, RPS25, RPS26
